Paper: PMC7933760
Source: Rummagene, which extracts columns of genes from supplementary tables. Genes are given as human symbols even where the study used another organism, and not in the table's order.

Column: ol-21-04-12577.nxml--Target_gene
Caption: LINC00052 mainly focuses on the effect of LINC00052 on tumorigenesis, cancer progression and metastasis (**Table I**)  Targets of LINC00052 in tumorsNTRK3EPB41L3SOX9HER3/ErbB3CALCOCO1STAT3Wnt/β-catenin pathwayEGFRKLF6
Genes (7): KLF6, SOX9, EPB41L3, CALCOCO1, NTRK3, STAT3, EGFR
